Paper: PMC10763485
Gene lists read by software from the paper's tables and supplementary files (Rummagene). Names were converted to human gene symbols, whatever the organism studied; row order is not kept.

Column: 12885_2023_11634_MOESM1_ESM.csv--ensembl_gene_id; 12885_2023_11634_MOESM1_ESM.csv--hgnc_symbol
Caption: index was found to be 22. The gene signature can be found in the **Supplementary file**  Additional file 1
Genes (22): CCDC159, ITGB5, SNRPD1, METAP1, ARHGAP19, CTSD, WASF1, SQSTM1, SNRPA, UBL3, RPAIN, TIMM44, KIF2A, PAICS, RNF138, NPM3, POLR1E, ANP32E, ARFGEF2, SFPQ, CPEB4, ILF3
